Paper: PMC12713332
Source: Rummagene, which extracts columns of genes from supplementary tables. Genes are given as human symbols even where the study used another organism, and not in the table's order.

Column: FEBS-292-6644.nxml-Table_1-Gene_a
Genes (13): ASPH ATP2A2 CANX CCDC47 CLGN CYB5R1 ESYT1 ITGB1 PFN1 RCN1 STIM1 TAGLN2 VAPB
